Paper: PMC8064172
Gene lists read by software from the paper's tables and supplementary files (Rummagene). Names were converted to human gene symbols, whatever the organism studied; row order is not kept.

Column: aging-13-202716-s002.doc-0-Gene
Caption: frequently altered genes that were significantly linked to the AlkB family in OV patients (**Supplementary Table 2**)
Genes (145): ABCA8, ADAM12, ADAMTS12, ADAMTS16, ADCY2, ALDH1A3, ALPK2, AQP9, ARHGAP20, ARSJ, ASPN, AZGP1, BARX1, BCHE, BCL11B, BHLHE22, BICC1, C4A, CACNA1F, CADM3, CALB2, CCN4, CCNP, CD1A, CD1E, CDH11, CDH18, CLDN16, CLEC10A, CNTN1, COCH, COL10A1, COL11A1, COL1A1, COL1A2, COL3A1, COL5A1, COL5A2, COL6A5, COL6A6, COL8A1, CREB3L1, CRISPLD2, CSMD2, CXCL12, CXCL14, DCN, DIO2, DLK1, DLL3, DPP10, EDIL3, EDNRA, ENPP3, EPYC, ETV1, EXOC3L4, F13A1, FAM180A, FAP, FGF1, FGF7, FIBCD1, FLRT2, FN1, FNDC1, FOXA3, FSTL4, GABRB2, GALNT5, GFRA1, GJB2, GRIK3, GSTM1, HAS2, IGF2, IGFL2, IL21R, IL7R, INHBA, IRAG1, IRF4, ITGA11, ITIH6, KCNA1, KCNE4, KCNT1, L1TD1, LHX1, LRRC15, LRRN4, LSAMP, LUM, MAB21L2, MEDAG, MFAP4, MME, MMP13, NCAM2, NID2, NTM, OLFML2B, PAEP, PAPPA, PCDH15, PCDHGA12, PDGFRA, PIEZO2, PLAC1, PLPPR4, PNMT, POSTN, PPM1N, PPP1R14D, PPP2R2C, PRKG1, PRRX1, PTGER3, PTPRD, PTPRT, RIMBP2, RUNX1T1, SCG2, SEMA3D, SERPINB7, SERPINE1, SFRP2, SFRP4, SLC22A3, SLC38A5, SORCS1, SOX2, SST, SULT2B1, SVEP1, TENM3, TFF2, THBS2, TMEM200A, VAT1L, VCAN, VGLL3, XYLT1, ZFHX4, ZNF469
